Paper: PMC11090690
Source: Rummagene, which extracts columns of genes from supplementary tables. Genes are given as human symbols even where the study used another organism, and not in the table's order.

Column: 1002227.nxml-Table_1-Ligand_specificity
Genes (8): CD33, ERBB2, TNFRSF17, CD276, CLEC12A, ANTXR1, PROM1, CD19
